Paper: PMC11976617
Gene lists read by software from the paper's tables and supplementary files (Rummagene). Names were converted to human gene symbols, whatever the organism studied; row order is not kept.

Column: mmc1.docx-0-Gene
Genes (5): ALPL, ANKH, BGLAP, COL1A1, GAPDH

Column: mmc1.docx-1-Gene_ID; mmc1.docx-1-Gene_Symbol
Genes (16): ALDH1A2, C12orf56, CASTOR1, CCL13, CCRL2, DEXI, KCNH1, KCNMB2, KYAT1, MAP3K15, NPM2, PCDHB12, SAPCD1, STEAP4, ZBTB16, ZNF20
